Paper: PMC4474417
Source: Rummagene, which extracts columns of genes from supplementary tables. Genes are given as human symbols even where the study used another organism, and not in the table's order.

Column: 1471-2164-16-S7-S4.nxml--Gene_Symbol
Caption: STITCH, a publicly available database of known and predicted interactions of chemicals and proteins [**1**]  Ten TMAO-associated human genesMBD2FMO3RORCSGCGPNKDRNASE1NKRFPFKMMOCS1TRA2A
Genes (10): SGCG, PFKM, MBD2, MOCS1, RORC, FMO3, NKRF, RNASE1, TRA2A, PNKD
